Paper: PMC8496189
Gene lists read by software from the paper's tables and supplementary files (Rummagene). Names were converted to human gene symbols, whatever the organism studied; row order is not kept.

Column: zns8441.nxml--Host
Caption: Fc-lock (CD16/32; BD, 553141) 1 µg/106 cells for 5 min on ice. Preconjugated antibodies (**Table 2**)  Antibodies for FACS and histologyRabbitIBA1APOEIGF1CST7DonkeyMouseGoatRatCD11BCD45LY6CLY6GCD19SIGLEC-FCD3ENK1.1CD14CD64
Genes (10): CD19, CD3E, PTPRC, CD14, APOE, CST7, ITGAM, FCGR1A, IGF1, AIF1
